Paper: PMC5025555 (part 13 of 25)
Source: Rummagene, which extracts columns of genes from supplementary tables. Genes are given as human symbols even where the study used another organism, and not in the table's order.

Column: 12864_2016_3077_MOESM2_ESM.xlsx-Sheet_S5-Unnamed_81
Genes (612): ABRA, ABT1, ACOD1, ADAM8, ADD1, ADNP, ADNP2, AEBP1, AFF4, AHR, AHRR, AIM2, AKNA, AKT1, ALX1, ALX4, ANKRD42, ANXA3, APBB1, APBB2, APEX1, ARHGAP35, ARHGEF2, ARID3A, ARID5B, ARL6IP4, ASH1L, ATF1, ATF3, ATF4, ATF7IP, ATG7, ATOH8, BACH1, BACH2, BARX1, BATF3, BAZ2A, BBS7, BCL10, BCL2L1, BCL3, BCL6, BCLAF1, BCOR, BHLHE40, BHLHE41, BIRC2, BMAL1, BMPR1A, BMX, BNC2, BRD3, BTAF1, BTG2, CAMK1D, CBL, CCDC59, CCND1, CCND3, CD19, CDCA4, CDCA7, CDCA7L, CDK5, CDK9, CDKN2A, CDYL, CEBPB, CEBPD, CEP162, CERS6, CFLAR, CITED2, CLU, CMKLR1, CNOT7, CREB3, CREB3L1, CREB3L2, CREB3L4, CREB5, CREBBP, CREBRF, CREM, CRY1, CRY2, CSRNP1, CTBP1, CTCF, CTDP1, CUX1, CYLD, DAB2IP, DAP, DBP, DBX1, DCSTAMP, DDR2, DDX3X, DHX9, DIDO1, DLX1, DLX2, DLX5, DLX6, DMBX1, DMRT1, DOT1L, DPF1, DYRK2, E2F2, E2F3, E2F7, EBF1, EBF2, EBF3, EDA2R, EEF1A1, EGLN1, EGR1, EGR3, ELF1, ELF2, ELF4, ELK3, ELK4, ELOA, EN1, ENC1, ENO1, ENPP2, EOMES, EP300, EPAS1, ERCC2, ERCC4, ESR1, ESRRA, ETS1, ETS2, ETV1, ETV2, ETV5, ETV6, EZH2, FER, FHL2, FLNA, FOS, FOSB, FOSL1, FOSL2, FOXC1, FOXC2, FOXD1, FOXD2, FOXD3, FOXF1, FOXF2, FOXJ2, FOXK1, FOXK2, FOXL1, FOXO3, FOXP1, FOXQ1, FZD2, FZD4, GABPB1, GATA6, GATAD2A, GLI2, GLI3, GLI4, GLIS3, GPBP1L1, GREM1, GTF2A1, GTF2F2, GTF2H1, GTF2I, GTF2IRD1, GTF3C1, HAND2, HCFC1, HDAC2, HDAC5, HDAC7, HDAC9, HES1, HES4, HEY1, HEY2, HIC1, HIF1A, HIPK1, HIPK2, HIVEP1, HIVEP2, HMGA1, HMGA2, HMGB1, HMGB2, HMOX1, HNRNPK, HOXB1, HRAS, HSF4, HTT, ID1, ID2, ID3, IKBKB, IL6, IRAG1, IRF1, IRX3, IRX5, IVNS1ABP, IWS1, JAK2, JMY, JUN, JUNB, JUND, KAT2B, KAT5, KAT6A, KAT6B, KAT7, KCTD1, KDM3A, KIRREL1, KLF10, KLF11, KLF12, KLF13, KLF14, KLF16, KLF2, KLF3, KLF4, KLF6, KLF7, KLF9, KRAS, LCOR, LDB1, LDB2, LHX8, LIF, LITAF, LMO4, LMX1B, LRP8, LZTFL1, LZTR1, LZTS1, MACROH2A1, MAF, MAFB, MAFF, MAFG, MAFK, MALT1, MAP3K10, MAPK10, MAPK11, MAPK14, MAPK3, MAX, MAZ, MECP2, MED14, MED24, MEF2C, MEF2D, MEIS3, MET, METTL21A, MGA, MID1, MIS18BP1, MKKS, MKX, MLX, MMP14, MNT, MORF4L2, MRPL36, MSC, MSX1, MSX2, MTA1, MTDH, MTF2, MTPN, MYBL2, MYC, MYF6, MYNN, NAB1, NCOA6, NCOR1, NEUROG2, NFAT5, NFATC1, NFATC2, NFATC3, NFATC4, NFE2L1, NFE2L3, NFIB, NFIC, NFIL3, NFIX, NFKB1, NFKB2, NFKBIA, NFKBID, NFKBIZ, NFYC, NGF, NOCT, NOD1, NPAS2, NPM1, NR1D1, NR2C1, NR2F1, NR2F2, NR3C1, NR4A1, NR4A2, NR4A3, NR5A2, NR6A1, NRF1, ORAI1, ORC6, OSR1, OTX1, PARD6A, PATZ1, PAX6, PAX9, PBX1, PBX3, PCBD1, PCGF2, PDGFC, PELI1, PER1, PER2, PFDN1, PHC2, PHF20, PHTF2, PIAS4, PIM1, PITX1, PITX2, PITX3, PKNOX1, PLAG1, PLAGL1, PLPP3, POGZ, POLR2H, POU5F2, PPARA, PPARD, PPARGC1A, PPP1R13L, PRCC, PRDM1, PRDM14, PRDM2, PRDM5, PRKAA1, PRKCA, PRKCE, PRKD1, PRKD2, PRMT2, PRNP, PRRX1, PRRX2, PSMA6, PSMD9, PTCH1, PTHLH, PTTG1IP, PURA, RAB23, RAF1, RARA, RARG, RB1, RB1CC1, RBFOX2, RBPJ, RCAN1, RCOR1, REL, RELA, RELB, RELT, RERE, RFX5, RFX8, RGCC, RIPK1, RIPK2, RIPK4, RNF10, RNF31, RNF4, RORA, RREB1, RUNX2, RXRA, SALL1, SATB2, SCAND1, SDCBP, SF1, SFRP4, SGK1, SIAH1, SIK1, SIN3A, SIRT1, SIRT2, SIX1, SIX2, SIX3, SIX4, SIX5, SKOR1, SLC2A4RG, SMAD2, SMAD3, SMAD6, SMAD7, SMARCB1, SNAI1, SNAI2, SNAPC1, SOX12, SOX4, SOX7, SOX9, SP1, SP2, SP3, SP4, SP9, SPEN, SRCAP, SREBF1, SRF, STAT1, STAT4, STAT6, STK4, SUB1, SUFU, SUPT3H, SUPT4H1, TAB1, TAB2, TACC1, TAF12, TAF1C, TAF4, TAF6L, TBK1, TBPL1, TBPL2, TBX2, TBX3, TCEA2, TCF25, TCF3, TCF4, TCF7, TCF7L1, TCF7L2, TEAD1, TEAD2, TEAD3, TEAD4, TEF, TFAM, TFAP4, TFB1M, TFCP2, TFE3, TFEB, TGFB1, TGFBR3, TGIF1, TGIF2, THBS1, TICAM1, TLE1, TLE4, TLR9, TNFAIP3, TNFSF18, TRAF1, TRAF2, TRAF3, TRAPPC2, TRERF1, TRIB1, TRIB2, TRIM22, TRIM25, TRIM27, TRIM29, TRIM32, TRIM37, TRIM38, TRIM62, TRIM8, TRPS1, TRRAP, TSC22D1, TSC22D2, TSC22D3, TSC22D4, TSHZ1, TSHZ3, TTC8, TUT4, TWIST1, TWIST2, TXN, UBC, UBE2I, UBE2V1, UBTF, USF2, VEGFA, VEZF1, WNT2, WNT5A, WWTR1, YAF2, YAP1, YBX1, YEATS4, YWHAZ, YY1, ZBTB1, ZBTB17, ZBTB20, ZBTB35, ZBTB38, ZC3H12A, ZEB1, ZEB2, ZFHX3, ZFHX4, ZFP36L1, ZFP36L2, ZFP82, ZFPM1, ZFPM2, ZHX2, ZHX3, ZKSCAN2, ZKSCAN4, ZKSCAN5, ZMYM2, ZMYND8, ZNF146, ZNF217, ZNF219, ZNF225, ZNF24, ZNF274, ZNF280D, ZNF292, ZNF302, ZNF311, ZNF320, ZNF35, ZNF367, ZNF384, ZNF396, ZNF398, ZNF423, ZNF438, ZNF496, ZNF521, ZNF622, ZNF628, ZNF639, ZNF665, ZNF668, ZNF696, ZNF7, ZNF75D, ZNF789, ZNF83, ZRANB2, ZSCAN22, ZXDC

Column: 12864_2016_3077_MOESM2_ESM.xlsx-Sheet_S5-Unnamed_82
Genes (560): ABRA, ABT1, ADAM8, ADNP, ADNP2, AFF1, AFF4, AGTR2, AHCTF1, AHR, AKNA, AKT1, ANXA3, APBB1, APBB2, ARHGEF2, ARID3A, ARID5B, ARNT, ATF1, ATF3, ATF4, ATF7IP, BACH1, BACH2, BATF3, BAZ2A, BCL10, BCL3, BCL6, BCLAF1, BCOR, BHLHE40, BIRC2, BMAL1, BMPR1A, BNC2, BRD3, BTG2, CAMK1D, CAMK1G, CAVIN1, CBFB, CC2D1B, CCND1, CCND2, CCND3, CD19, CDCA4, CDCA7L, CDK5, CDK9, CDYL, CEBPB, CEBPD, CFLAR, CHD4, CITED2, CITED4, CLU, CMIP, CNOT7, CREB3, CREB3L1, CREB3L2, CREB5, CREBBP, CREBRF, CREM, CRTC3, CRY1, CSF3, CSRNP1, CTCF, CTDP1, CTNND1, CUX1, DAP, DBP, DBX1, DDR2, DDX3X, DHX9, DLX1, DLX2, DMRTB1, DOT1L, DPF1, DYRK2, E2F3, E2F7, EBF1, EEF1A1, EGLN1, EGR1, EGR2, ELF1, ELF2, ELK3, ELK4, EMX1, EN1, ENC1, ENO1, ENPP2, EOMES, EP300, EPAS1, ERCC4, ESRRA, ETS1, ETS2, ETV1, ETV6, EYA3, EZH2, FBXW7, FER, FLNA, FOS, FOSB, FOSL1, FOSL2, FOXD1, FOXD2, FOXD3, FOXF1, FOXF2, FOXJ2, FOXK1, FOXK2, FOXL1, FOXN2, FOXO1, FOXO3, FOXO6, FOXP1, FOXP2, FOXP4, FOXS1, FZD2, FZD4, GABPB1, GAS6, GATA2, GATA3, GATA6, GATAD2A, GBX2, GLI1, GLI2, GLI3, GLI4, GLIS2, GLIS3, GPBP1, GPBP1L1, GREM1, GSK3B, GSX1, GTF2A1, GTF2B, GTF2H1, GTF2H5, GTF2IRD1, HAND2, HCFC1, HDAC2, HDAC7, HDAC9, HES1, HES3, HES4, HES6, HES7, HEY1, HHEX, HIC1, HIF3A, HIPK1, HIPK2, HIVEP1, HIVEP2, HIVEP3, HLF, HLX, HMGA2, HMGB1, HMOX1, HNRNPK, HOXA1, HOXA5, HOXB1, HOXB2, HOXB4, HOXB5, HOXB7, HRAS, HSF4, HTT, ID1, ID2, ID3, IFI16, IL6, IRF1, IRF7, IRF9, IVNS1ABP, JAK2, JAZF1, JMY, JUN, JUNB, JUND, KAT2B, KAT5, KAT6A, KAT6B, KCTD1, KDM3A, KDM5B, KIRREL1, KLF10, KLF11, KLF12, KLF13, KLF14, KLF15, KLF16, KLF2, KLF3, KLF4, KLF6, KLF7, KLF9, KRAS, LBX2, LCOR, LDB1, LDB2, LEF1, LIF, LITAF, LMO4, LZTR1, LZTS1, MACROH2A1, MAF, MAFF, MAFG, MAFK, MAMSTR, MAPK10, MAPK11, MAPK3, MAPK7, MAX, MAZ, MDFIC, MECOM, MED24, MEF2D, MEIS1, MEIS2, MEOX2, MET, MGA, MLX, MMP14, MNT, MORF4L1, MORF4L2, MRPL36, MRTFA, MSC, MSL3, MSX2, MTDH, MXI1, MYC, MYNN, MYOCD, NAB1, NAB2, NACC2, NCOA6, NCOR1, NFAT5, NFATC3, NFATC4, NFE2L1, NFE2L3, NFIA, NFIB, NFIC, NFIL3, NFIX, NFKB1, NFKB2, NFKBIA, NFKBIZ, NFX1, NFYA, NGF, NLK, NOCT, NOD1, NOD2, NPAS1, NPAS2, NR1D1, NR2C1, NR2C2, NR2F1, NR2F2, NR2F6, NR3C1, NR4A2, NR4A3, NR5A2, NR6A1, NRF1, NTHL1, ORAI1, ORC6, OSR1, OTX1, PARD6A, PATZ1, PAX6, PBX1, PBX3, PCGF2, PDGFC, PEG3, PELI1, PER1, PER2, PHC2, PHF20, PIAS4, PIM1, PITX1, PKD1, PKNOX1, PKNOX2, PLAGL1, PLPP3, POGZ, POU5F1B, POU5F2, PPARA, PPARD, PPARGC1A, PPARGC1B, PPP1R13L, PRCC, PRDM1, PRDM5, PRKAA1, PRKCA, PRKCE, PRKCH, PRKD2, PRMT2, PRNP, PRRX1, PSMA6, PTCH1, PTTG1IP, RAF1, RARA, RARG, RBPJ, RCOR1, RCOR2, REL, RELA, RELB, RERE, REST, RFX8, RIPK1, RNF19A, RREB1, RUNX1T1, RXRA, SALL1, SATB2, SDCBP, SF1, SGK1, SHH, SIAH1, SIK1, SIN3A, SIRT1, SIX1, SIX2, SIX3, SIX5, SKOR1, SLC2A4RG, SMAD2, SMAD5, SMAD6, SMAD7, SMARCA4, SMARCB1, SNAI2, SOX11, SOX12, SOX4, SOX9, SP1, SP3, SPEN, SRCAP, SREBF1, SREBF2, SRF, SRI, STAT5B, STAT6, STK4, SUB1, SUPT3H, TAB1, TAB2, TACC1, TACC3, TADA2A, TAF4, TAF5L, TAF6L, TBL1X, TBX2, TBX3, TBX4, TBX5, TCEA2, TCEAL1, TCF21, TCF25, TCF4, TCF7, TCF7L2, TEAD1, TEAD3, TEAD4, TEF, TFAM, TFAP4, TFB1M, TFE3, TFEC, TGFB1, TGFBR3, TGIF1, TGIF2, THBS1, TICAM1, TLE1, TNFAIP3, TNFSF11, TNFSF18, TONSL, TRAF1, TRAF3, TRERF1, TRIB1, TRIB2, TRIM22, TRIM25, TRIM52, TRIM62, TRIM8, TRPS1, TSC22D2, TSC22D3, TSC22D4, TSHZ1, TSHZ3, TULP4, TUT4, TWIST2, UBB, UBC, UBE2I, UBE2V1, UBP1, UBTF, USF2, VEGFA, VEZF1, WNT10B, WNT5A, WWOX, WWTR1, XBP1, XRCC5, YAF2, YAP1, YBX1, YEATS4, YWHAZ, YY1, ZBTB1, ZBTB16, ZBTB17, ZBTB20, ZBTB35, ZBTB38, ZC3H12A, ZEB1, ZEB2, ZFHX3, ZFHX4, ZFP36L1, ZFP36L2, ZFPM1, ZFPM2, ZHX2, ZHX3, ZKSCAN3, ZKSCAN5, ZMYM2, ZMYND8, ZNF146, ZNF217, ZNF219, ZNF225, ZNF274, ZNF281, ZNF292, ZNF302, ZNF311, ZNF367, ZNF384, ZNF398, ZNF410, ZNF423, ZNF436, ZNF438, ZNF496, ZNF518B, ZNF521, ZNF622, ZNF628, ZNF639, ZNF668, ZNF696, ZNF7, ZNF75D, ZNF782, ZNF789, ZNF90, ZSCAN2, ZXDC

Column: 12864_2016_3077_MOESM2_ESM.xlsx-Sheet_S5-Unnamed_83
Genes (618): ABRA, ABT1, ADAM8, ADNP, ADNP2, AFF4, AHR, AKNA, ALX1, ANXA3, APBB2, APEX1, ARHGAP35, ARHGEF2, ARID3A, ARID3B, ARID5A, ARID5B, ARNT2, ARRB1, ARX, ASPSCR1, ATF1, ATF3, ATF6, ATF7IP, ATOH1, ATOH8, BACH1, BACH2, BATF, BATF3, BAZ2A, BCL10, BCL3, BCL6, BCLAF1, BCOR, BHLHE40, BHLHE41, BIRC2, BMAL1, BMPR1A, BNC1, BNC2, BPTF, BTAF1, CAMK1D, CAMK1G, CASZ1, CBX5, CC2D1B, CCNA1, CCND1, CCND3, CD19, CD36, CDCA4, CDK5, CDYL, CEBPB, CEBPD, CERS2, CFLAR, CHD4, CITED2, CITED4, CLOCK, CMIP, CNOT7, COMMD7, CREB3, CREB3L1, CREB3L2, CREB3L4, CREB5, CREBBP, CREBRF, CREM, CRY1, CRY2, CSNK2A1, CSNK2B, CSRNP1, CTBP1, CTCF, CTDP1, CTNNB1, CTNND1, CUX1, DAB2IP, DACT1, DACT2, DAP, DBP, DBX1, DDR2, DDX3X, DEAF1, DHX9, DLX2, DMRTA1, DMRTB1, DOT1L, DUSP26, DYNC2I1, DYRK2, E2F3, E2F5, EBF2, EEF1A1, EGLN1, EGR1, EGR3, EHF, ELF1, ELF2, ELF3, ELF4, ELK3, ELK4, EMX2, ENO1, ENPP2, EPAS1, ERC1, ERCC4, ESR1, ESRRA, ETHE1, ETS1, ETS2, ETV1, ETV4, ETV6, EYA3, EZH2, FBXW7, FHL2, FLNA, FOS, FOSB, FOSL2, FOXC1, FOXD2, FOXE1, FOXF1, FOXJ1, FOXJ3, FOXK2, FOXL1, FOXN2, FOXO3, FOXO6, FOXP1, FOXP2, FOXQ1, FOXS1, FZD1, FZD2, FZD4, GABPB1, GATAD2A, GBX2, GLI1, GLIS2, GLIS3, GPBP1, GPBP1L1, GPX3, GREM1, GRHL2, GTF2A1, GTF2E2, GTF2H1, GTF2I, GTF2IRD1, GTF2IRD2, GTF3A, GTF3C1, HAND2, HCFC1, HDAC2, HDAC7, HDAC9, HES1, HES4, HEY1, HHEX, HIC1, HIF1A, HIPK2, HIVEP1, HIVEP2, HIVEP3, HLF, HMGA2, HMGB1, HMOX1, HNF1A, HNF1B, HNF4G, HNRNPK, HOXA1, HOXA2, HOXA4, HOXA6, HOXB1, HOXB2, HOXB4, HOXC4, HOXC5, HOXC9, HOXD1, HOXD3, HOXD4, HRAS, HTT, ICAM1, ID1, ID2, ID3, IKBKB, IKBKG, IL6, IRF1, IRF2, IRF6, IRF7, IRF8, IRX2, IVNS1ABP, IWS1, JAZF1, JDP2, JUN, JUNB, JUND, JUP, KAT2B, KAT6A, KAT6B, KCTD1, KIRREL1, KLF10, KLF11, KLF12, KLF13, KLF14, KLF15, KLF16, KLF2, KLF3, KLF4, KLF5, KLF6, KLF7, KLF9, L3MBTL4, LBX2, LCOR, LDB1, LHX1, LIF, LITAF, LMO4, LMX1B, LRP6, LZTR1, MACROH2A1, MAF, MAFA, MAFF, MAFK, MAP3K13, MAPK1, MAPK10, MAPK11, MAPK8, MAPKAPK3, MAX, MAZ, MDFIC, MECOM, MED13, MED24, MEF2A, MEF2C, MEF2D, MEIS1, MET, MID1, MITF, MKKS, MLLT10, MLX, MMP14, MNT, MNX1, MRPL36, MRTFA, MSL3, MSX2, MTDH, MXI1, MYBL2, MYC, MYNN, MZF1, NAB1, NACC2, NCOA6, NEUROD1, NFATC2, NFATC3, NFE2L1, NFE2L3, NFIA, NFIB, NFIC, NFIL3, NFIX, NFKB1, NFKB2, NFKBIA, NFKBID, NFKBIE, NFKBIZ, NFX1, NFYA, NFYC, NKX2-6, NKX6-2, NLK, NOBOX, NOCT, NOD1, NOD2, NPAS1, NPAS2, NPM1, NR1D1, NR1H4, NR2C1, NR2C2, NR2F1, NR2F2, NR2F6, NR3C1, NR3C2, NR4A2, NR4A3, NR5A1, NR6A1, NRF1, ONECUT1, ORAI1, ORC6, OSR1, OTULIN, PARD6A, PAX2, PAX6, PAX8, PBX3, PCGF2, PDGFC, PELI1, PER1, PER2, PFDN1, PFDN4, PGR, PHC2, PHF1, PHF20, PHF8, PHTF2, PIDD1, PIM1, PKD1, PKD2, PKHD1, PKNOX1, PLPP3, PMF1, POGZ, POLR1G, POU3F1, POU3F3, POU5F1B, PPARA, PPARD, PPARGC1A, PPP1R13L, PRCC, PRDM1, PRKAA1, PRKCA, PRKCE, PRKCH, PRKCQ, PRKD2, PRMT2, PRNP, PSMA6, PTCH1, PTHLH, PTTG1IP, PURA, RAD23B, RARA, RB1CC1, RBBP8, RBFOX2, RBPJ, RCOR1, REL, RELB, RELN, RERE, RFX8, RGCC, RIPK1, RIPK2, RIPK4, RNF19A, RORA, RPS3, RPS6KA5, RPTOR, RREB1, RXRA, SALL1, SCARF1, SCMH1, SCML1, SCML2, SDCBP, SF1, SHH, SIAH1, SIK1, SIM1, SIM2, SIN3A, SIX1, SIX5, SKOR1, SMAD2, SMAD3, SMAD5, SMAD6, SMAD7, SNAI2, SNAPC1, SNAPC2, SORT1, SOST, SOX12, SOX13, SOX17, SOX4, SOX5, SOX8, SOX9, SP1, SP2, SP3, SPEN, SPOPL, SRCAP, SREBF1, SREBF2, SRF, SRI, STAT3, STAT5A, STAT5B, STK4, STRN3, SUB1, SUFU, SUPT3H, SUPT6H, TACC1, TADA3, TAF1B, TAF1C, TAX1BP1, TBK1, TBL1X, TBPL1, TBPL2, TBX15, TBX18, TBX2, TBX6, TCF20, TCF25, TCF3, TCF4, TCF7, TCF7L2, TEAD1, TEAD4, TEF, TFAM, TFAP2A, TFAP2B, TFAP4, TFB1M, TFCP2L1, TFDP2, TFE3, TFEB, TGFB1, TGFBR3, TGIF1, THBS1, THRB, TICAM1, TLE1, TLR2, TNFAIP3, TNFRSF10A, TNFSF18, TP53, TP63, TRAF1, TRAF2, TRAF3, TRAF6, TRIB1, TRIB2, TRIM13, TRIM22, TRIM25, TRIM26, TRIM27, TRIM32, TRIM62, TRIM8, TRRAP, TSC22D1, TSC22D2, TSC22D3, TSHZ1, TTC8, TULP4, TXK, UBC, UBE2I, UBE2V1, UBP1, UBR5, UBTF, UFL1, USF2, VDR, VEGFA, VEZF1, WNT5A, WWP2, WWTR1, XBP1, XPC, XRCC6, YAP1, YBX1, YEATS4, YWHAZ, ZBTB1, ZBTB16, ZBTB20, ZBTB35, ZBTB38, ZC3H12A, ZEB1, ZEB2, ZFAT, ZFHX3, ZFP36L1, ZFP36L2, ZFPM1, ZGPAT, ZHX2, ZHX3, ZKSCAN5, ZMYND8, ZNF165, ZNF217, ZNF219, ZNF225, ZNF24, ZNF274, ZNF292, ZNF302, ZNF367, ZNF397, ZNF398, ZNF436, ZNF438, ZNF444, ZNF496, ZNF521, ZNF621, ZNF622, ZNF623, ZNF628, ZNF668, ZNF696, ZNF770, ZNF782, ZNF83, ZNF90, ZSCAN22, ZXDC

Column: 12864_2016_3077_MOESM2_ESM.xlsx-Sheet_S5-Unnamed_84
Genes (598): ABT1, ADAM8, ADNP, ADNP2, AFF1, AFF4, AHR, AKNA, ALX1, ANKRD42, ANXA3, APBB2, ARHGAP35, ARID3A, ARID3B, ARID5A, ARID5B, ARNT2, ARRB1, ASPSCR1, ATF1, ATF7IP, ATG7, BACH1, BACH2, BATF3, BAZ2A, BCL10, BCL2L1, BCL3, BCL6, BCLAF1, BCOR, BHLHE40, BHLHE41, BIRC2, BMAL1, BMPR1A, BNC1, BPTF, BTAF1, BTG2, BTRC, CACTIN, CAMK1G, CAVIN1, CBX5, CCNA1, CCND3, CD19, CD36, CDCA4, CDCA7L, CDH1, CDK5, CDYL, CEBPB, CEBPD, CEP162, CERS2, CFLAR, CHD4, CITED2, CLOCK, CLU, CMIP, CNOT7, COMMD7, CREB1, CREB3, CREB3L1, CREB3L2, CREB3L4, CREB5, CREBBP, CREBRF, CREM, CRTC3, CRY1, CRY2, CSRNP1, CSRNP3, CTCF, CTDP1, CTNNB1, CTNNBIP1, CUX1, DAB2IP, DACH1, DAP, DBP, DBX1, DDX3X, DEAF1, DHX9, DLX2, DLX4, DMRT1, DMRTA1, DYRK2, E2F2, E2F3, E2F8, EBF2, EEF1A1, EGLN1, EGR1, EGR3, ELF1, ELF2, ELF3, ELF4, ELK3, ELK4, EMX2, ENO1, ENPP2, EP300, EPAS1, EPHA5, ERC1, ERCC4, ESR2, ETS1, ETV1, ETV3L, ETV6, EYA3, FBXW7, FER, FLNA, FOS, FOSB, FOSL2, FOXC1, FOXD1, FOXD3, FOXE1, FOXJ1, FOXK1, FOXK2, FOXL1, FOXO3, FOXO6, FOXP1, FOXP2, FOXP4, FOXS1, FZD1, FZD2, GABPB1, GAS6, GAS7, GATAD2A, GBX2, GLI1, GLI2, GLI3, GLI4, GLIS2, GLIS3, GPBP1, GREM1, GRHL3, GTF2A1, GTF2E2, GTF2F2, GTF2H1, GTF2H5, GTF2I, GTF2IRD1, GTF3C1, GTF3C4, HBP1, HCFC1, HDAC2, HDAC5, HDAC7, HDAC9, HES1, HES4, HES6, HEY1, HEYL, HHEX, HIC1, HIF3A, HIVEP1, HIVEP2, HIVEP3, HLF, HLX, HMG20A, HMGA2, HMGB1, HMOX1, HNF1B, HNF4G, HNRNPK, HOXA2, HOXA3, HOXA4, HOXA9, HOXB1, HOXB2, HOXB4, HOXB7, HOXB9, HOXC4, HOXC9, HOXD1, HOXD10, HOXD3, HOXD4, HRAS, HTT, ID1, ID2, ID3, IKBKB, IL6, IRAK3, IRF1, IRF7, IVNS1ABP, IWS1, JAK2, JAZF1, JDP2, JUN, JUNB, JUND, JUP, KAT2B, KAT5, KAT6A, KAT6B, KAT8, KCTD1, KIRREL1, KLF10, KLF11, KLF12, KLF13, KLF14, KLF16, KLF17, KLF2, KLF3, KLF4, KLF5, KLF6, KLF7, KLF9, KRAS, L3MBTL4, LBX2, LCOR, LDB1, LHX1, LIF, LITAF, LMO4, LMX1B, LZTFL1, LZTR1, LZTS1, MACROH2A1, MAF, MAFB, MAFF, MAFG, MAFK, MALT1, MAP3K13, MAPK1, MAPK10, MAPK11, MAPK3, MAPK8, MAPK9, MAX, MAZ, MECOM, MEF2A, MEF2C, MEF2D, MEIS1, MEIS2, MET, METTL21A, MID1, MITF, MLX, MMP14, MNT, MRPL36, MRTFA, MSX2, MTF2, MTPN, MXI1, MYC, MYCN, MYNN, MYT1L, NAA15, NAB1, NEUROD1, NEUROG2, NF1, NFAM1, NFAT5, NFATC3, NFATC4, NFE2L1, NFE2L2, NFE2L3, NFIA, NFIB, NFIC, NFIL3, NFIX, NFKB1, NFKB2, NFKBIA, NFKBIE, NFKBIZ, NFX1, NFYA, NFYC, NGF, NKX2-6, NKX6-2, NLK, NOCT, NOD2, NPAS2, NPM1, NR0B2, NR1D1, NR2C1, NR2C2, NR2F1, NR2F2, NR2F6, NR3C1, NR4A2, NR4A3, NR5A1, NR6A1, NTRK1, ORAI1, ORC6, OSR1, OVOL1, PATZ1, PAX2, PAX6, PAX8, PBX4, PCGF2, PDGFC, PEG3, PELI1, PER1, PER2, PFDN1, PFDN4, PHC2, PHF20, PHTF2, PIDD1, PIM1, PKD2, PKHD1, PKNOX1, PLAG1, PLPP3, PMF1, POLR1G, POLR2E, POU3F1, POU3F2, POU3F3, POU5F1B, POU5F2, PPARA, PPARD, PPARGC1A, PPP1R13L, PRCC, PRDM1, PRKAA1, PRKCA, PRKCH, PRKCI, PRKD1, PRKD2, PRMT2, PRNP, PROX1, PSMA6, PTCH1, PTGIS, PTHLH, PTTG1, PTTG1IP, RARA, RBBP8, RBFOX2, RBPJ, RCOR1, REL, RELB, RELT, RERE, REST, RFX1, RFX3, RFX5, RFX8, RGCC, RIPK1, RIPK2, RIPK4, RNF19A, RNF4, RPS3, RPS6KA1, RREB1, RUNX1T1, RXRA, SALL1, SATB2, SCARF1, SF1, SGK1, SHH, SIK1, SIM1, SIN3A, SIX5, SKOR1, SMAD3, SMAD5, SMAD6, SMAD7, SMARCA4, SNAI1, SNAI2, SNAI3, SNAPC2, SOX11, SOX12, SOX13, SOX15, SOX17, SOX4, SOX8, SOX9, SP100, SP3, SPEN, SPHK1, SRCAP, SREBF1, SREBF2, SRF, SRI, STAT1, STAT3, STAT5A, STK4, SUB1, SUPT3H, TAB2, TACC1, TAF1B, TAF1C, TAF6L, TARDBP, TBK1, TBL1X, TBPL1, TBX15, TBX18, TBX19, TBX2, TCEA2, TCF25, TCF4, TCF7L2, TCFL5, TEAD1, TEAD3, TEAD4, TEF, TFAM, TFAP2A, TFAP4, TFB1M, TFDP1, TFE3, TFEB, TGFB1, TGFBR3, TGIF1, TGIF2, THRB, TICAM1, TLE1, TLE4, TLR9, TNFAIP3, TNFRSF10A, TNFRSF4, TNFSF18, TNFSF4, TP53, TP63, TRAF1, TRAF2, TRAF3, TRAF5, TRIB1, TRIB2, TRIM25, TRIM32, TRIM62, TRIM8, TRPS1, TRRAP, TSC22D1, TSC22D2, TSC22D3, TSHZ1, TSHZ2, UBC, UBE2V1, UBTF, UFL1, URI1, USF2, VDR, VEGFA, WNT5A, WWP2, WWTR1, XBP1, XPO1, XRCC5, YAP1, YBX1, YEATS4, YWHAZ, YY1, ZBTB1, ZBTB17, ZBTB20, ZBTB35, ZBTB38, ZC3H12A, ZEB2, ZFAT, ZFHX3, ZFP36L1, ZFP36L2, ZFPM1, ZHX2, ZHX3, ZKSCAN5, ZMYND8, ZNF217, ZNF219, ZNF225, ZNF267, ZNF274, ZNF280D, ZNF292, ZNF367, ZNF398, ZNF423, ZNF436, ZNF438, ZNF496, ZNF518B, ZNF521, ZNF621, ZNF622, ZNF628, ZNF668, ZNF696, ZNF782, ZNF83, ZNF92, ZSCAN22, ZXDC

Column: 12864_2016_3077_MOESM2_ESM.xlsx-Sheet_S5-Unnamed_85
Genes (546): ABT1, ADAM8, ADD1, ADNP2, AFF1, AFF4, AHCTF1, AHR, AKNA, ALX1, ALX4, ANKRD1, ANKRD42, ANXA3, APBB2, APEX1, ARHGAP35, ARID3A, ARID5B, ATF1, ATF3, ATF6, ATF7IP, ATF7IP2, ATG7, BACH1, BACH2, BATF3, BAZ2A, BBS10, BCL10, BCL3, BCL6, BCLAF1, BCOR, BHLHE40, BHLHE41, BIRC2, BMAL1, BMAL2, BNC2, BRF2, BTG2, CAMK1D, CAMTA2, CARD8, CBX5, CC2D1B, CCDC59, CCNA1, CCND1, CCND2, CCND3, CD34, CD36, CDCA4, CDCA7, CDCA7L, CDK1, CDK2, CDK5, CDK9, CDKN2A, CDYL, CEBPB, CEBPD, CERS2, CERS5, CFLAR, CITED2, CITED4, CLU, CMIP, CNOT7, CREB1, CREB3, CREB3L2, CREB3L4, CREB5, CREBBP, CREBRF, CREM, CRTC3, CRY1, CSNK2A1, CSRNP1, CTDP1, CTNNB1, CTNNBIP1, CTNND1, CUX1, DACH1, DACT1, DAP, DBP, DBX1, DDX3X, DEDD, DLX1, DLX2, DMRT1, DOT1L, DVL2, DYRK2, E2F3, E2F7, EEF1A1, EGLN1, EGR1, EGR3, ELK3, ELK4, EN2, ENO1, ENY2, EPAS1, ERC1, ERCC4, ERG, ESRRA, ETS1, ETS2, ETV1, ETV2, ETV3, ETV4, ETV5, ETV6, EVX1, EVX2, EYA3, FBXW7, FER, FLNA, FOS, FOSB, FOSL2, FOXA1, FOXC1, FOXC2, FOXF1, FOXI1, FOXJ2, FOXJ3, FOXK1, FOXK2, FOXL1, FOXN2, FOXN3, FOXO1, FOXO3, FOXP1, FOXP2, FZD4, GABPA, GABPB1, GATA2, GATA3, GATA6, GATAD2A, GBX2, GLIS2, GLIS3, GPBP1, GREM1, GSK3B, GTF2H1, GTF2I, GTF3A, GTF3C1, HBP1, HCFC1, HDAC2, HDAC5, HDAC7, HDAC9, HES1, HES4, HEY1, HEY2, HHEX, HIC1, HIF1A, HIF3A, HIPK1, HIPK2, HIVEP1, HIVEP2, HIVEP3, HLX, HMG20A, HMGA2, HMOX1, HNF1B, HNRNPD, HNRNPK, HOXA1, HOXA13, HOXA2, HOXA4, HOXA6, HOXB1, HOXB2, HOXB4, HOXB7, HOXD1, HOXD3, HOXD4, HRAS, ICAM1, ID1, ID2, ID3, IFI16, IKBKB, IL16, IL1B, IL33, IL6, IRF1, IRF2, IRF7, IRX1, ISL1, IVNS1ABP, JUN, JUNB, JUND, JUP, KAT2B, KAT5, KAT6A, KDM3A, KDM5A, KLF10, KLF11, KLF12, KLF2, KLF3, KLF4, KLF5, KLF6, KLF7, KLF9, KRAS, LDB1, LHX1, LMO4, LMX1B, LRP8, MAFF, MAFK, MAMSTR, MAP3K13, MAP3K7, MAPK1, MAPK8, MAVS, MAX, MAZ, MDM2, MECOM, MED13, MED14, MED24, MED30, MEF2A, MEF2C, MEF2D, MEIS1, MEIS2, MET, METTL21A, MID1, MKKS, MLLT10, MMP14, MNT, MORF4L2, MRPL36, MRTFB, MSRB2, MSX1, MTF2, MTPN, MYC, MYNN, MZF1, NCOA1, NCOR1, NFATC1, NFATC2, NFE2L1, NFE2L2, NFE2L3, NFIA, NFIB, NFIL3, NFKB1, NFKB2, NFKBIA, NFYC, NLK, NLRC5, NOCT, NOD1, NR1D1, NR2C1, NR2C2, NR2F1, NR2F2, NR3C1, NR3C2, NR4A2, NR4A3, NR5A2, NR6A1, ORAI1, OSR1, PATZ1, PAX5, PAX6, PBX3, PCGF2, PDGFC, PDLIM1, PELI1, PER1, PER2, PFDN1, PHC2, PHF1, PHF20, PHF8, PHTF2, PIDD1, PITX2, PKNOX1, PLA2G1B, PLPP3, PMF1, POLR1G, POU5F1B, PPP1R13L, PRCC, PRDM1, PRKAA1, PRKCE, PRKD1, PRKD2, PRMT2, PRNP, PTCH1, PTHLH, PTTG1, PTTG1IP, PURB, RARA, RASSF1, RB1CC1, RBBP8, RBFOX2, RBPJ, RCOR1, REL, RELT, RERE, RFX1, RFX4, RFX8, RGCC, RIPK2, RNF10, RNF19A, RNF4, RORA, RPS27A, RPS3, RPTOR, RUNX1T1, SALL4, SCAND1, SCARF1, SDCBP, SGK1, SHOX2, SIK1, SIM1, SIM2, SIN3A, SIX5, SMAD3, SMAD4, SMAD6, SMAD7, SMARCB1, SNAI1, SNAPC2, SNAPC5, SOHLH2, SOX11, SOX12, SOX13, SOX17, SOX2, SOX21, SOX4, SOX5, SOX6, SP1, SP100, SP110, SP3, SP4, SPEN, SPHK1, SPOP, SRCAP, SREBF1, SREBF2, SRF, STAT3, STAT4, STAT5A, STAT5B, STK4, SUB1, SUPT3H, TACC1, TACC3, TADA2B, TAF1C, TAF6L, TAL1, TAX1BP1, TBK1, TBPL1, TBPL2, TBX18, TBX2, TCEA2, TCEAL1, TCF12, TCF25, TCF4, TCF7L2, TEAD1, TEAD2, TEF, TFAP4, TFB1M, TGFB1, TGFBR3, TGIF1, TGIF2, THBS1, TICAM1, TLE1, TLE4, TLR4, TLR9, TLX3, TNFAIP3, TNFRSF11A, TNFSF18, TNFSF4, TRADD, TRAF1, TRIB1, TRIB2, TRIM14, TRIM27, TRIM38, TRIM8, TSC22D1, TSC22D2, TSC22D3, TSC22D4, TSHZ1, TULP4, TUT4, UBC, UBE2V1, UBTF, UFL1, USP7, VEGFA, WDR11, WWTR1, XPO1, YBX1, YEATS4, YWHAZ, YY1, YY2, ZBTB1, ZBTB16, ZBTB17, ZBTB20, ZBTB38, ZC3H12A, ZC3H8, ZEB2, ZFHX3, ZFP36L1, ZFP36L2, ZFPM1, ZFPM2, ZHX2, ZHX3, ZKSCAN4, ZKSCAN5, ZMYM2, ZMYND8, ZNF146, ZNF148, ZNF18, ZNF213, ZNF217, ZNF225, ZNF24, ZNF263, ZNF267, ZNF274, ZNF280D, ZNF292, ZNF302, ZNF311, ZNF345, ZNF367, ZNF384, ZNF436, ZNF438, ZNF445, ZNF461, ZNF496, ZNF521, ZNF616, ZNF668, ZNF750, ZNF789, ZNF93, ZSCAN10, ZSCAN2, ZSCAN22, ZXDC

Column: 12864_2016_3077_MOESM2_ESM.xlsx-Sheet_S5-Unnamed_86
Genes (522): AATF, ABRA, ABT1, ADNP, ADNP2, AFF4, AHR, AKNA, ALX1, APBB2, ARHGEF2, ARID3B, ARID5A, ARID5B, ARRB1, ASPSCR1, ATF1, ATF3, ATF7IP, ATG7, BACH2, BARHL2, BATF3, BAZ2A, BBS10, BCL10, BCL11B, BCL3, BCL6, BCLAF1, BCOR, BEX1, BHLHE40, BHLHE41, BIRC2, BMPR1A, BNC2, BRD3, BRF2, BTAF1, BTG2, CAMK1G, CAVIN1, CCND1, CCND2, CCND3, CCNH, CD36, CDCA4, CDCA7L, CDK2, CDK5, CDYL, CEBPB, CEBPD, CERS2, CFLAR, CHD4, CITED2, CLOCK, CLU, CMIP, CNOT7, CREB1, CREB3L1, CREB3L2, CREB3L4, CREB5, CREBBP, CREBRF, CREM, CRY1, CSRNP1, CTBP1, CTCF, CTDP1, CTNNB1, CUX1, DAB2IP, DACH1, DAP, DBP, DBX1, DDX3X, DIDO1, DLX2, DMRTB1, DUSP26, DYRK2, E2F3, E2F5, EEF1A1, EGR1, ELF1, ELF2, ELF3, ELF4, ELK3, EN1, ENO1, EP300, EPAS1, ERCC4, ERG, ESR1, ESRRA, ETHE1, ETS1, ETS2, ETV1, ETV2, ETV3, ETV6, EYA2, FLNA, FOS, FOSB, FOSL2, FOXD1, FOXE1, FOXJ3, FOXK1, FOXK2, FOXL1, FOXN2, FOXO1, FOXO3, FOXO6, FOXP1, FOXP2, FOXP4, FOXQ1, FZD1, FZD2, GABPA, GABPB1, GAS7, GATA2, GATA6, GATAD2A, GBX2, GFI1B, GLI2, GLI3, GLIS2, GLIS3, GPBP1, GREM1, GSX2, GTF2A1, GTF2H1, GTF2IRD1, GTF3A, GTF3C1, HAND2, HCFC1, HDAC2, HDAC5, HDAC7, HDAC9, HDX, HES1, HES4, HES6, HEY1, HEY2, HIC1, HIF3A, HIVEP1, HIVEP2, HLTF, HLX, HMG20A, HMGA1, HMGA2, HMGB1, HMGB2, HMGN3, HMOX1, HNF4G, HNRNPK, HOXB1, HR, HRAS, HSF1, HTT, ID1, ID2, ID3, IKBKB, IL6, IRF1, IRF2, IRF7, IRF9, ISL1, ISL2, ITCH, IVNS1ABP, JAZF1, JUN, JUNB, JUND, JUP, KAT2B, KAT5, KAT6B, KAT8, KCTD15, KLF10, KLF11, KLF12, KLF13, KLF14, KLF15, KLF2, KLF3, KLF4, KLF5, KLF6, KLF7, KLF9, KRAS, LBX2, LCOR, LDB1, LHX2, LIF, LMO4, LMX1B, LRP8, LZTR1, MAF, MAFB, MAFF, MAFG, MAFK, MALT1, MAMSTR, MAP3K7, MAPK10, MAPK11, MAX, MAZ, MBD1, MECOM, MED24, MED30, MEF2C, MEF2D, MEIS1, MEIS2, MET, METTL21A, MGA, MID1, MITF, MMP14, MNT, MORF4L1, MRPL36, MRTFA, MRTFB, MSX2, MXI1, MYB, MYBL2, MYC, MYCN, MYNN, NAB1, NACC2, NEUROG2, NFAT5, NFATC3, NFATC4, NFE2L1, NFE2L3, NFIA, NFIB, NFIC, NFIL3, NFIX, NFKB1, NFKB2, NFKBIA, NFKBIE, NFKBIZ, NFYA, NFYC, NKX6-2, NOBOX, NOCT, NOTCH1, NPAS2, NR1D1, NR1H2, NR2C2, NR2F1, NR2F2, NR2F6, NR3C1, NR4A2, NR4A3, NR5A2, NR6A1, ORAI1, ORC6, OSR1, OTX1, OTX2, PARD6A, PATZ1, PAX6, PAX8, PBX3, PCNA, PDGFC, PDLIM1, PEG3, PELI1, PER1, PER2, PFDN4, PHC2, PHF20, PHOX2B, PIAS1, PIAS4, PIDD1, PIM1, PITX2, PKNOX1, PKNOX2, PLAGL2, PLK3, PLPP3, PMF1, POGZ, POLR1G, POU3F2, POU6F1, PPARD, PPARG, PPARGC1A, PPARGC1B, PPP1R13L, PRCC, PRDM16, PRKCA, PRKCH, PRKD2, PRMT2, PRNP, PRRX1, PSMA6, PSMA7, PTCH1, PTEN, PTGIS, RARA, RARG, RB1CC1, RBBP8, RBFOX2, RBM14, RBPJ, RCOR1, RELB, RELT, RERE, REST, RFX1, RFX5, RFX8, RFXAP, RIPK4, RNF19A, RORA, RPS6KA4, RREB1, RXRA, SALL1, SALL4, SDCBP, SF1, SHOX2, SIK1, SIM1, SIN3A, SIRT1, SIX3, SIX4, SIX5, SKI, SKOR1, SMAD2, SMAD3, SMAD6, SMAD7, SMARCA5, SNAI1, SORT1, SOX11, SOX12, SOX4, SOX5, SOX8, SOX9, SP100, SP3, SP4, SREBF1, SRF, STAT3, STK4, SUB1, SUPT3H, TAB1, TAB2, TACC1, TADA2B, TAF12, TAX1BP1, TBK1, TBL1X, TBPL2, TBX2, TCEA2, TCF21, TCF25, TCF7, TCF7L2, TCFL5, TEAD1, TEF, TFAM, TFAP4, TFB1M, TFCP2L1, TFEB, TFEC, TGFB1, TGFBR3, TGIF1, TGIF2, THBS1, TICAM1, TLE1, TLE4, TLR4, TLR9, TNFAIP3, TNFSF18, TNFSF4, TRAF2, TRERF1, TRIB1, TRIB2, TRIM25, TRIM62, TRIM8, TRRAP, TSC22D1, TSC22D2, TSC22D3, TSHZ2, TULP4, UBC, UBE2V1, UBTF, VEGFA, WNT5A, WWP2, WWTR1, YAF2, YAP1, YBX1, YEATS4, YWHAZ, YY1, ZBTB1, ZBTB20, ZBTB35, ZBTB38, ZBTB4, ZC3H12A, ZEB1, ZEB2, ZFAT, ZFHX3, ZFHX4, ZFP36L1, ZFP36L2, ZFPM1, ZFPM2, ZHX2, ZKSCAN5, ZMYM2, ZMYND8, ZNF217, ZNF24, ZNF274, ZNF280D, ZNF292, ZNF367, ZNF398, ZNF423, ZNF436, ZNF438, ZNF496, ZNF518B, ZNF622, ZNF628, ZNF630, ZNF668, ZNF696, ZNF750, ZNF814, ZNF92, ZRANB2, ZSCAN2

Column: 12864_2016_3077_MOESM2_ESM.xlsx-Sheet_S5-Unnamed_87
Genes (669): ABRA, ABT1, ADD1, ADNP, AFF1, AFF4, AHR, AHRR, AIM2, AJUBA, ALX1, ANKRD30B, ANKRD42, ANXA3, APBB2, AR, ARHGAP35, ARHGEF2, ARID3A, ARID3B, ARID4A, ARID5A, ARID5B, ARNT, ARNT2, ARRB1, ASPSCR1, ATF1, ATF3, ATF4, ATF6, ATF7IP, ATOH8, BACH1, BATF3, BAZ2A, BBS10, BBX, BCL10, BCL2L1, BCL3, BCL6, BCLAF1, BCOR, BEX1, BHLHE40, BHLHE41, BIRC2, BMAL1, BMPR1A, BNC1, BPTF, BTAF1, BTG2, CAMK1G, CARD8, CASZ1, CAVIN1, CBFA2T2, CCND1, CCND3, CD19, CD40, CDCA4, CDCA7L, CDK5, CDK7, CDKN2A, CDYL, CEBPB, CEBPD, CEP162, CERS2, CERS5, CFLAR, CHD4, CIB1, CIITA, CITED2, CITED4, CLOCK, CLU, CMIP, CMKLR1, COMMD7, CREB3, CREB3L1, CREB3L2, CREB3L4, CREB5, CREBBP, CREBL2, CREBRF, CREM, CRY1, CSNK2B, CSRNP1, CTCF, CTDP1, CTNNB1, CTNNBIP1, CUX1, DAP, DBP, DBX1, DDIT3, DDR2, DDX3X, DEAF1, DIDO1, DLX1, DLX2, DMAP1, DMRTA1, DMRTB1, DMTF1, DOT1L, DPF2, DR1, DROSHA, DYRK2, E2F2, E2F3, E2F5, E2F7, EBF2, EBF3, EDEM2, EEF1A1, EGR1, EGR3, EHF, ELF2, ELK3, ELOB, EN1, ENC1, ENO1, ENPP2, ENY2, EOMES, EP300, EPAS1, EPHA5, ERC1, ERCC2, ESR2, ESRRA, ETHE1, ETS1, ETS2, ETV1, ETV6, FBXW7, FERD3L, FLNA, FOS, FOSB, FOSL2, FOXA1, FOXA2, FOXC1, FOXC2, FOXD1, FOXE1, FOXF1, FOXF2, FOXJ2, FOXJ3, FOXK2, FOXL1, FOXN2, FOXN3, FOXO3, FOXO6, FOXP1, FOXP4, FOXS1, FUBP1, FZD2, GABPB1, GATA2, GATA3, GATA6, GATAD2A, GATAD2B, GCFC2, GLI1, GLI2, GLIS2, GLIS3, GPBP1, GREM1, GSK3B, GTF2A1, GTF2H5, GTF2I, GTF2IRD1, HCFC1, HCLS1, HDAC2, HDAC7, HDAC9, HES1, HES4, HEY1, HEY2, HIC1, HIF1A, HIVEP1, HIVEP2, HIVEP3, HLX, HMGA1, HMGA2, HMGB1, HMGB2, HMOX1, HNF4A, HNF4G, HNRNPD, HNRNPK, HOXA13, HOXA3, HOXA4, HOXA9, HOXB1, HOXB2, HOXB7, HOXC4, HOXC5, HOXC9, HOXD3, HSF1, HTT, ID1, ID2, ID3, IKBKB, IL16, IL1B, IL6, IRAK1, IRAK3, IRF1, IRF7, IRX3, IRX5, ISL2, IVNS1ABP, IWS1, JUN, JUNB, JUND, KAT2B, KAT5, KAT6A, KAT8, KCTD1, KCTD15, KDM4A, KDM5B, KIF7, KIRREL1, KIT, KLF10, KLF12, KLF13, KLF14, KLF15, KLF16, KLF2, KLF3, KLF4, KLF6, KLF7, KLF9, KRAS, LBX2, LCOR, LDB1, LDB2, LEF1, LHX5, LIF, LMO2, LMO4, LMX1B, LTF, MACROH2A1, MAD2L2, MAFF, MAFG, MAFK, MALT1, MAP3K10, MAPK1, MAPK14, MAPK7, MAX, MAZ, MDM2, MECOM, MED24, MED27, MED30, MEF2D, MEIS1, MEIS2, MEIS3, MET, METTL21A, MGA, MID1, MITF, MKKS, MLX, MNT, MORF4L2, MRPL36, MTDH, MTF2, MXI1, MYBL2, MYC, MYF6, MYNN, MZF1, NAA15, NAB2, NANOGP8, NCOA1, NCOA6, NCOR1, NEUROD1, NEUROG2, NFAT5, NFATC2, NFATC3, NFE2L1, NFE2L3, NFIA, NFIB, NFIC, NFIL3, NFIX, NFKB1, NFKB2, NFKBIA, NFKBID, NFKBIZ, NFX1, NFYA, NFYB, NFYC, NGF, NKX2-6, NKX6-1, NKX6-3, NLRC5, NOCT, NOD1, NOTCH2, NPAS1, NPAS2, NPM1, NR1D1, NR2C1, NR2F1, NR2F2, NR2F6, NR3C1, NR3C2, NR4A2, NR4A3, NR6A1, ORAI1, ORAI3, OSR1, PAX5, PAX6, PAX8, PAX9, PBX3, PCGF2, PCNA, PDGFC, PELP1, PER1, PFDN1, PGBD1, PGR, PHC2, PHF20, PHOX2B, PHTF2, PIAS1, PIM1, PITX1, PITX2, PKD2, PKNOX1, PLAG1, PLPP3, PMF1, POGZ, POLR1G, POLR2A, POLR2D, POLR2I, POU1F1, POU2F2, POU3F2, POU5F1B, PPARA, PPP1R13L, PRCC, PRDM1, PRKAA1, PRKCD, PRKCE, PRKCH, PRKD1, PRKD2, PRMT2, PRNP, PRRX1, PRRX2, PSMA6, PSMA7, PTCH1, PTGIS, PTHLH, PTTG1IP, PUF60, RAB23, RARA, RARG, RASSF1, RB1CC1, RBBP8, RBFOX2, RBL1, RBPJ, RBPJL, RCOR1, REL, RELB, RELT, RERE, REST, RFX4, RFX8, RIPK1, RIPK2, RIPK4, RLIM, RNF31, RNF4, RORA, RPS3, RPS3A, RPS6KA4, RREB1, RUNX1T1, RUNX2, RUVBL2, SATB2, SCAND3, SCMH1, SDCBP, SETD6, SGK1, SHOX2, SIAH1, SIK1, SIM1, SIN3A, SIRT1, SIRT6, SIX2, SIX4, SIX5, SKI, SKOR1, SLC2A4RG, SMAD2, SMAD3, SMAD6, SMAD7, SNAI1, SNAI2, SNAI3, SNAPC2, SNAPC3, SOHLH2, SORT1, SOST, SOX12, SOX4, SOX5, SOX9, SP1, SP2, SP3, SPEN, SPOP, SPOPL, SRCAP, SREBF1, SRF, STK4, STRN3, SUB1, SUPT3H, SUPT4H1, TAB2, TACC1, TACC3, TADA2A, TAF12, TAF1D, TAF4, TAF6L, TARDBP, TAX1BP1, TBK1, TBPL2, TBX18, TBX19, TBX21, TCEA1, TCEA2, TCEAL1, TCF12, TCF21, TCF24, TCF25, TCF4, TCF7L2, TCFL5, TEAD1, TEAD2, TEAD3, TEAD4, TEF, TFAM, TFAP2B, TFAP4, TFB1M, TFCP2, TFCP2L1, TFE3, TFEB, TFEC, TGFB1, TGFBR3, TGIF1, THAP11, THBS1, THRB, TICAM1, TLE4, TLR4, TLR9, TNFAIP3, TNFSF18, TNFSF4, TRAF1, TRAF2, TRAF3, TRERF1, TRIB1, TRIB2, TRIM25, TRIM27, TRIM32, TRIM38, TRIM62, TRIM8, TRPS1, TSC22D1, TSC22D2, TSC22D4, TULP4, TUT4, TWIST1, TXK, TXN, UBB, UBC, UBE2V1, UBP1, UBR5, UBTF, USF2, VAV1, VDR, VEGFA, VEZF1, VPS72, WNT16, WNT5A, WWTR1, XPC, XPO1, YAF2, YAP1, YBX1, YEATS4, YWHAZ, YY1, ZBTB1, ZBTB17, ZBTB20, ZBTB35, ZBTB38, ZC3H12A, ZC3H8, ZEB1, ZEB2, ZFHX3, ZFHX4, ZFP36L1, ZFP36L2, ZFP82, ZFP90, ZFPM1, ZFPM2, ZHX1, ZHX2, ZHX3, ZIC5, ZKSCAN4, ZKSCAN5, ZMYND8, ZNF133, ZNF207, ZNF213, ZNF217, ZNF219, ZNF263, ZNF274, ZNF280D, ZNF292, ZNF302, ZNF311, ZNF320, ZNF345, ZNF367, ZNF384, ZNF438, ZNF449, ZNF500, ZNF521, ZNF616, ZNF622, ZNF628, ZNF668, ZNF675, ZNF696, ZNF699, ZNF7, ZNF83, ZNF841, ZSCAN2, ZSCAN20, ZSCAN22, ZSCAN4
